Paper: PMC6895281
Gene lists read by software from the paper's tables and supplementary files (Rummagene). Names were converted to human gene symbols, whatever the organism studied; row order is not kept.

Column: gkz547.nxml--Protein_name
Caption: interacting proteins of H4 and H4G, we found that the nucleolar histone chaperone protein, NPM**1**  Proteins interacting with H4G and H4 identified by LC-MSChromatin binding proteinsSP16HSSRP1RBAP46RBAP48NASPASF1ACAF1BCAF1ANucleolar proteinsNOP58NPM1
Genes (8): ASF1A, CHAF1A, CHAF1B, NASP, NOP58, NPM1, RBBP4, SSRP1
